Gene lists read by software from the paper's tables and supplementary files (Rummagene). Names were converted to human gene symbols, whatever the organism studied; row order is not kept.

Genes (1452): A1CF, ABCA1, ABCA7, ABCB1, ABCC5, ABCE1, ABHD12B, ABHD14A, ABHD5, ABLIM1, ABLIM2, ABTB1, ABTB2, ACAD10, ACAD9, ACADS, ACAT1, ACAT2, ACBD7, ACKR3, ACOT9, ACR, ACSL4, ACSL6, ACVRL1, ADA, ADAM11, ADAMTS13, ADAMTS9, ADAMTSL1, ADAMTSL4, ADCK5, ADCY1, ADGRG6, ADH1A, ADH1C, ADM, ADRA2C, AFAP1L2, AFG1L, AFP, AGR3, AIDA, AIF1L, AK1, AKAP12, AKAP7, AKNAD1, AKR1C1, AKR1C3, AKT2, ALAD, ALDH1B1, ALDH4A1, ALDOC, ALG2, ALKBH3, ALOX5, ANGPTL4, ANKRD29, ANKRD37, ANLN, ANP32E, ANPEP, ANXA11, ANXA13, ANXA8L1, ANXA9, AOC1, AP1S2, AP1S3, API5, APOBEC3B, APOBEC3F, APOC1, APOC2, APOE, AQP1, AQP3, AQP7, ARAF, ARAP3, ARCN1, AREG, ARF4, ARFIP2, ARG2, ARHGAP11A, ARHGAP4, ARHGAP44, ARHGDIG, ARHGEF26, ARHGEF3, ARHGEF37, ARL4C, ARL5B, ARL6IP5, ARL8B, ASAP3, ASB1, ASB9, ASCC1, ASPHD1, ASPM, ASRGL1, ASTE1, ATAD2, ATAD3A, ATAD3B, ATAD5, ATF3, ATF7IP, ATL3, ATM, ATP2B4, ATP8A1, ATRN, AUNIP, AURKA, AXDND1, B3GNT8, B4GALT1, BAG2, BAIAP2, BAIAP2L2, BAIAP3, BBS5, BCL11B, BCL2L14, BCL2L15, BCO2, BCR, BDH1, BET1, BEX3, BEX5, BFSP1, BHLHE40, BICDL2, BMF, BMP7, BMP8B, BOLA3, BRD3, BRME1, BSPRY, BST1, BTBD10, BTNL3, BUB1, BUB1B, C11orf24, C11orf58, C12orf76, C17orf107, C17orf58, C1QBP, C1QTNF6, C2CD4A, C3orf18, C6orf15, C9orf152, C9orf40, CA11, CA4, CAB39L, CACFD1, CACNA2D4, CACNB2, CALB1, CALCOCO1, CAMK1D, CAPN13, CAPN3, CARD16, CASP10, CATSPERQ, CATSPERZ, CBX3, CCDC122, CCDC138, CCDC149, CCDC15, CCDC159, CCDC170, CCDC18, CCDC191, CCDC28B, CCDC80, CCDC85B, CCL2, CCL28, CCN1, CCN4, CCNA2, CCNB1, CCND2, CCNE1, CCNE2, CD19, CD36, CD8B, CDC20, CDC25A, CDC25B, CDC7, CDCA2, CDCA5, CDCA8, CDH16, CDH3, CDHR1, CDHR2, CDIN1, CDK6, CDKN2A, CDKN3, CDT1, CDX2, CEACAM1, CEACAM8, CECR2, CELF2, CELSR3, CEMIP, CENPE, CENPI, CENPN, CEP170, CEP43, CEP57, CEP76, CES1, CFB, CGREF1, CHAC2, CHD1L, CHEK1, CHP2, CHRNA5, CIBAR1, CIMAP1B, CIMAP1D, CIRBP, CKAP2L, CKAP5, CKB, CLCN1, CLCN2, CLCN4, CLDN15, CLDN2, CLIC3, CLIC4, CLMB, CLN5, CLOCK, CLPB, CLTCL1, CLU, CMA1, CMPK2, CMTM7, CMTR1, CNGA1, CNIH1, CNN3, CNTFR, COCH, COL14A1, COL1A1, COL1A2, COL4A2, CORO2A, CPA3, CPNE5, CPPED1, CRABP1, CRAT, CRIP1, CRYGS, CRYZ, CSE1L, CST7, CTF1, CTHRC1, CTPS1, CTSB, CTSE, CTSF, CTSL, CTSO, CTSV, CX3CL1, CXCL14, CXCR4, CYB5R2, CYB5R4, CYBRD1, CYGB, CYLD, CYP2B6, CYP4F2, CYP4X1, CYP51A1, CYTH1, DAB2IP, DACH1, DAP3, DARS2, DCHS1, DCPS, DDB1, DDC, DDIAS, DDIT4L, DEF8, DEFB1, DEGS2, DENND2A, DENND4C, DENND5A, DEPDC1B, DEPDC7, DGLUCY, DHCR7, DHFR, DHFR2, DHRS11, DHRS13, DHRS9, DHRSX, DISP2, DLG1, DLGAP5, DLL3, DMAC1, DMBT1, DMRTC1, DNAH14, DNAH7, DNAI4, DNAJC19, DNAJC6, DNAL1, DOC2A, DOCK9, DOK4, DONSON, DPAGT1, DPEP1, DPH3, DPP7, DPYSL2, DRAM1, DRC12, DRC8, DRD2, DSCC1, DSN1, DUSP10, DUSP5, DUSP6, DZIP3, E2F2, E2F8, EDN3, EEIG1, EFNA3, EGF, EGFL7, EGLN3, EIF1AY, EIF2B3, EIF3M, EIF4E, EIF4EBP1, EIF4EBP2, EIF5A2, ELF5, ELL2, ELOA, ELOVL5, ELOVL6, EMC1, ENAH, ENGASE, ENTPD2, ENTREP3, EPB41L2, EPHA1, EPHA2, EPHB1, EPHB3, EPHX2, EPHX4, EPOP, EPSTI1, ERCC6L, EREG, ERI1, ERICH5, ERO1A, ERP27, ERRFI1, ESPNL, ETNK2, EVA1A, EXD3, EXO1, EXOSC7, EXTL2, EZR, F10, F3, FAAH2, FABP6, FADS1, FADS2, FAIM2, FAM110C, FAM111B, FAM120A, FAM120AOS, FAM131B, FAM216A, FAM222A, FAM234A, FAM3D, FAM81A, FAM86B2, FAM91A1, FANCD2, FANK1, FASN, FAT2, FBLN1, FBP1, FBXL14, FBXO10, FBXO17, FBXO2, FBXO25, FBXO28, FBXO3, FBXO6, FBXW5, FDFT1, FEN1, FGD5, FGF13, FGF3, FGFBP1, FGFR1, FGFR2, FHIP1A, FHL2, FHOD3, FJX1, FKBP10, FKBP2, FKBP5, FLCN, FLVCR1, FLYWCH1, FMOD, FNDC10, FOS, FOSL1, FOXA1, FOXJ1, FOXO4, FOXQ1, FRMD3, FRMD4B, FRMD5, FSCN1, FSD1L, FSTL3, FUT4, FXYD3, FXYD5, FZD2, FZD3, FZD7, G0S2, G2E3, GAA, GADD45A, GADD45G, GAL, GAL3ST1, GALC, GALNT18, GALNT4, GALNT5, GAREM2, GAS6, GBE1, GBP4, GBX2, GCNT3, GDF15, GEM, GIT2, GJB2, GJC2, GKAP1, GLIS2, GLMN, GLS2, GLUL, GMFG, GNG4, GNL3, GOLGA8A, GOLIM4, GPA33, GPC1, GPC2, GPER1, GPI, GPM6B, GPR153, GPR15LG, GPR160, GPR161, GPR18, GPRC5B, GPRIN1, GPRIN2, GPX3, GRAMD1C, GRB10, GRHL3, GRIA4, GRK3, GRM8, GSTT2, GTF2H1, GTF3C6, GTPBP6, GULP1, GXYLT2, GYG1, GYG2, H1-10, H2AC6, H2BC14, H2BC18, HAS3, HAUS2, HBD, HDAC5, HDGFL3, HDHD3, HEATR5A, HELLS, HES2, HGSNAT, HIGD1A, HK2, HLTF, HMCN2, HMGCS1, HMGCS2, HNRNPDL, HOMER1, HOXA10, HOXA3, HOXA6, HOXA7, HOXA9, HOXB2, HOXB5, HOXB6, HOXB9, HPRT1, HPS1, HPS5, HPSE, HS2ST1, HS6ST2, HSD17B12, HSD17B7, HSPB1, HSPB3, HTATIP2, HTRA1, HTRA3, HYAL3, HYOU1, IDI1, IDNK, IER5L, IFIT1, IFIT3, IFITM1, IFITM2, IFITM3, IFT74, IFTAP, IGFBP1, IGFBP2, IGFL1, IGSF9, IKBIP, IL11RA, IL18, IL1RN, IL20RB, IL33, IL34, ILF3, IMPDH2, ING4, INPP1, INPP5J, INTS2, INTS7, IPO7, IQGAP3, IQSEC2, IRF2BP2, IRF5, IRF7, IRS1, IRX2, IRX3, ISG15, ITGA11, ITGA7, ITGBL1, JAG1, JAK3, JAML, JMY, KBTBD4, KCNJ2, KCNS3, KCNT1, KCTD15, KDM1B, KIAA1217, KIF12, KIF14, KIF15, KIF18A, KIF20B, KIF23, KIF26A, KIF2A, KIF2C, KIRREL1, KIT, KLC2, KLHL24, KLHL29, KLHL35, KLHL9, KLK7, KLK8, KMT2E, KNG1, KRABD5, KRT6B, KRTAP10-5, KRTAP4-1, KYAT3, LAMB2, LAMP2, LARP6, LARS2, LBHD1, LCN15, LDHA, LDHB, LDLR, LETM1, LFNG, LGALS2, LGALS8, LGI4, LGR5, LGR6, LIMK2, LIMS2, LIPG, LIPT2, LITAF, LMCD1, LMTK1, LNPK, LOC728743, LOXL3, LOXL4, LRFN3, LRIT2, LRP8, LRRC19, LRRC36, LRRC42, LSS, LTB, LXN, LY6G6C, LY6G6D, LYAR, LYPD5, LYPD6, LYPD8, LYSMD2, MACROH2A2, MAD2L2, MAK16, MALL, MAMSTR, MAN2A2, MANEAL, MANF, MAP3K13, MAP3K5, MAP4K2, MAPK1IP1L, MAPRE1, MATN2, MB21D2, MC1R, MCCC1, MCCC2, MCM6, MCOLN2, MCUB, MDK, ME1, METRNL, METTL15, MEX3A, MFAP3L, MFSD1, MFSD2A, MGAT3, MIGA2, MLKL, MLXIP, MLXIPL, MMACHC, MMP14, MMP24, MMP7, MMS22L, MNMIP1, MNS1, MNX1, MOB3B, MPI, MPP1, MRGBP, MROH7, MRPL11, MRPL19, MRPL44, MRPL49, MRPS15, MRPS6, MS4A15, MSI2, MSLN, MSMO1, MSRB2, MTARC1, MTFR2, MTHFD1L, MTHFD2, MTMR3, MTSS1, MTURN, MUC1, MUC12, MUC13, MUC2, MUC20, MUC4, MX1, MX2, MXI1, MYADM, MYBL1, MYC, MYEOV, MYH7B, MYLIP, MYO15B, MYO19, MYO1A, MYRIP, NAA40, NAAA, NAALADL2, NAT10, NCAM1, NCAPD3, NCAPH2, NCDN, NCR3LG1, NDC1, NDOR1, NDRG4, NDUFC2, NEDD4L, NEDD9, NEK11, NEK4, NEO1, NES, NETO2, NFE2, NHERF4, NINJ1, NIPAL1, NKD1, NLN, NMNAT2, NMRK1, NOS1AP, NOS2, NOTCH1, NOXO1, NPAS2, NPFF, NPHP3, NPM2, NPSR1, NR6A1, NRARP, NREP, NT5DC1, NT5M, NTN4, NUB1, NUCB2, NUDT21, NUDT22, NUDT6, NUF2, NUP160, NUP210, NUP42, NUP50, NUP98, NUPR1, NUTM2F, NXPE1, NXPH4, NYNRIN, OAS2, OCA2, OGFRL1, OLA1, OPA1, OPTN, OR7C2, ORC1, OSBPL10, OSBPL1A, OSBPL8, OTUD1, OTUD3, OXCT1, OXGR1, OXSR1, P2RX4, PABIR2, PADI1, PAFAH1B2, PAGR1, PAICS, PALD1, PAM, PANX1, PAPLN, PAPSS2, PAQR5, PATL1, PBK, PBLD, PBX3, PCDH20, PCDHB11, PCDHB14, PCDHB9, PCK1, PCNX4, PCP4, PCSK5, PCYOX1L, PDCD4, PDHX, PDIA2, PDK1, PDK2, PDK3, PDK4, PDS5A, PDZK1IP1, PDZRN3, PECR, PENK, PERP, PEX2, PEX3, PFKFB4, PFKP, PFN2, PGAP4, PGBD5, PGGHG, PGK1, PGM2, PHLDA2, PHTF1, PI3, PIDD1, PIGW, PIK3IP1, PITPNC1, PKDCC, PKIG, PKM, PLA2G10, PLA2G2A, PLA2R1, PLAA, PLAU, PLCB4, PLCH1, PLEKHA5, PLEKHA6, PLEKHG2, PLEKHG6, PLEKHO2, PLEKHS1, PLIN2, PLK2, PLK4, PLSCR4, PNMA2, PNPLA7, PNPT1, POC1A, POFUT4, POGLUT3, POLA2, POLE2, POLR2G, POLR2L, POLR3G, POP1, POTEI, POU2AF2, PPBP, PPIAL4G, PPIL1, PPP1R14A, PPP1R2, PPP2R1B, PPP2R2A, PPP2R5B, PPP2R5C, PPP6C, PPT2, PRDM2, PRH2, PRKACB, PRKCI, PRKDC, PRLR, PRMT3, PRMT7, PROC, PROCR, PRODH, PROM1, PROS1, PRR11, PRR15, PRR19, PRR3, PRR5L, PRR7, PRRC2B, PRRT3, PRSS22, PRUNE2, PSCA, PSEN2, PSMA1, PSMC3IP, PSMD12, PSME4, PTDSS2, PTK2B, PTK7, PTP4A1, PTPMT1, PTPN22, PTPN3, PTPRN2, PTPRU, PXYLP1, QPCT, QSOX1, RAB14, RAB23, RAB33A, RAB3IL1, RAB6A, RAC3, RAD18, RAD51AP1, RAD51D, RAD54B, RAD54L, RALGDS, RALGPS1, RAP1GDS1, RAPGEFL1, RARRES1, RARRES2, RASAL1, RASAL2, RASGRP2, RASSF1, RASSF4, RBCK1, RBL1, RBM7, RBMX, RBMY1B, RBP4, RCAN1, RCC1, RCOR2, RDH11, RDH5, RDX, REG1A, REG3A, RETREG2, RFC3, RFLNA, RGS11, RGS16, RGS19, RHBDD1, RHOA, RHOBTB1, RHOBTB3, RIGI, RIMKLA, RIN1, RNASE1, RNASE6, RNASEH2A, RNF125, RNF13, RNF180, RNF186, RNF2, RNF207, RNF214, RNF222, RNF24, RNF32, RNF39, RNGTT, RPL23A, RPP40, RPRML, RPS13, RPUSD4, RRM1, RRM2, RTN2, RTN3, RTN4RL1, RTP4, RUMY1, RUMY4, RXRA, S100A11, S100A13, S100A2, S100A3, S100A4, S1PR2, S1PR4, SAAL1, SACK1D, SAMD10, SAMD4A, SAMD5, SAP18, SAR1B, SARS2, SASS6, SCIN, SCML4, SDC4, SDR16C5, SDSL, SEC22C, SEC24A, SEC24D, SEC31B, SELENBP1, SELENOI, SELENOT, SEMA3B, SEMA3C, SEMA4D, SEMG1, SERF2, SERGEF, SESN1, SESN3, SETD3, SEZ6L2, SFN, SGMS2, SGO1, SGO2, SH3GLB2, SHANK3, SHC3, SHCBP1, SIAH2, SIDT1, SIGLEC16, SIGLEC6, SIKE1, SKA1, SKA2, SLC12A4, SLC13A3, SLC16A3, SLC16A9, SLC17A4, SLC17A9, SLC1A7, SLC23A3, SLC25A27, SLC25A33, SLC25A36, SLC25A51, SLC27A2, SLC2A1, SLC2A14, SLC2A6, SLC2A8, SLC2A9, SLC30A2, SLC35C1, SLC36A1, SLC36A4, SLC38A10, SLC38A2, SLC39A10, SLC39A2, SLC39A5, SLC41A1, SLC44A1, SLC46A3, SLC4A7, SLC51A, SLC5A3, SLC60A1, SLC6A16, SLC71A2, SLC7A11, SLC7A6, SLCO2B1, SLCO4A1, SLIT3, SLPI, SMARCA2, SMC2, SMIM24, SMIM3, SMOC1, SMOC2, SMPD3, SNAI1, SNN, SNX1, SNX25, SNX32, SOCS3, SOD3, SOWAHB, SPACA3, SPACA9, SPAG16, SPATA13, SPDL1, SPECC1, SPEF2, SPINDOC, SPINK1, SPRED1, SPRED2, SPRY1, SPRYD4, SPTY2D1, SRI, SRM, SRPK3, SRPRA, SRPX2, SRXN1, SSR1, SSRP1, SSUH2, ST6GAL1, ST6GAL2, STAM, STARD4, STAU2, STC2, STIL, STIMATE, STK31, STK39, STMP1, STOM, STT3B, STX19, SUB1, SUOX, SUSD3, SUV39H2, SVIL, SWAP70, SYN3, SYNE2, SYNE4, SYNPO, SYTL1, SYTL2, SYVN1, TAC3, TAGLN, TANGO6, TARS3, TAS1R3, TBC1D1, TBC1D13, TBCEL, TCEA3, TCEAL5, TCEAL6, TCP11L1, TDRD7, TEDC1, TEDC2, TEP1, TFF1, TFF2, TFRC, TGFBI, TGFBR1, TGM2, THAP12, THNSL1, THRA, THSD1, THUMPD3, TICRR, TIGAR, TIGD1, TIPIN, TKT, TLE1, TLE5, TMC6, TMC8, TMCC3, TMED6, TMEM132A, TMEM135, TMEM138, TMEM139, TMEM158, TMEM167A, TMEM167B, TMEM178B, TMEM198, TMEM200A, TMEM201, TMEM237, TMEM44, TMEM61, TMEM64, TMEM74B, TMEM8B, TMEM92, TNF, TNFRSF11B, TNFSF10, TNK2, TNMD, TNS1, TNS4, TOLLIP, TOP1, TP53INP1, TPCN1, TPD52, TPPP3, TPX2, TRAF2, TRAF6, TRAPPC10, TRIB3, TRIM24, TRIM27, TRIM29, TRIM31, TRIM37, TRIM44, TRIM59, TRIM7, TRIP13, TRMT112, TRMT61A, TRPM6, TSC22D3, TSLIG2, TSPAN4, TSPAN5, TTC9C, TTK, TTL, TUBB, TUBB3, TUBG1, TUG1, TUT4, TXNDC5, TYMS, U2SURP, UBA2, UCK1, UCK2, UCN, UGT2B10, ULK4, UNC80, UQCC3, URB2, USP31, USP32, USP48, USP7, USP9X, UTY, VAPA, VAV3, VCL, VDR, VGF, VGLL1, VLDLR, VMA21, VPS37D, VRK1, VSIG10, VSTM2L, VWCE, WASF1, WASF3, WDHD1, WDR12, WDR4, WDR54, WDR62, WDR74, WDR89, WIF1, WNK2, WNT11, WNT6, WTIP, XAGE2, XK, XPA, XPOT, XRCC3, XRN1, ZBED1, ZBED11, ZBTB38, ZBTB47, ZBTB8A, ZC2HC1A, ZC3H12B, ZC4H2, ZDHHC11, ZDHHC12, ZDHHC2, ZDHHC8, ZER1, ZFP14, ZFP91, ZG16, ZGLP1, ZIC5, ZNF117, ZNF155, ZNF165, ZNF169, ZNF174, ZNF260, ZNF264, ZNF266, ZNF331, ZNF33B, ZNF341, ZNF345, ZNF350, ZNF420, ZNF44, ZNF462, ZNF541, ZNF544, ZNF550, ZNF577, ZNF605, ZNF606, ZNF639, ZNF649, ZNF658, ZNF75A, ZNF775, ZNF782, ZNF862, ZNF875, ZNRD2, ZNRF1, ZPR1, ZW10, ZWILCH
Column: 13073_2021_926_MOESM3_ESM.xlsx-BoC35-Unnamed_21

Genes (2347): AACS, AADAT, AAK1, AARS2, ABCA5, ABCB9, ABCC1, ABCC10, ABCC3, ABCC6, ABCD4, ABCF1, ABHD14A, ABHD16A, ABHD4, ABITRAM, ABRACL, ABT1, ACADS, ACD, ACE2, ACKR3, ACOT1, ACOT9, ACOXL, ACSL6, ACSS1, ACTL10, ACTN1, ACTN3, ACTR10, ACTR3B, ACTRT3, ACVRL1, ACY1, ACYP2, ADA, ADAM32, ADAMTS13, ADAMTSL2, ADAP1, ADAT1, ADCY1, ADCY4, ADGRA3, ADGRB2, ADGRL1, ADH1A, ADH1C, ADIRF, ADISSP, ADM, ADRA2C, AEN, AFP, AGAP3, AGAP5, AGER, AGPAT1, AGPAT2, AGR2, AGR3, AGRN, AGT, AK2, AK4, AKIP1, AKNAD1, AKR1B1, AKR1B10, AKR1B15, AKR1C1, AKR1C4, ALCAM, ALDH16A1, ALDH1A1, ALDH1A3, ALDH3A1, ALDH3A2, ALDH4A1, ALDH5A1, ALDH7A1, ALDOB, ALDOC, ALG14, ALG8, ALPK1, ALPK3, AMBP, AMOT, AMT, ANAPC1, ANG, ANGPTL4, ANKEF1, ANKHD1-EIF4EBP3, ANKMY1, ANKRD13A, ANKRD23, ANKRD29, ANKRD36, ANKRD44, ANKRD65, ANKRD9, ANKS1A, ANKZF1, ANLN, ANO9, ANTXR2, ANXA6, ANXA9, AOC1, AOPEP, AOX1, AP1G2, AP1M1, AP1S2, APBB2, APC2, APCDD1, APOBEC1, APOBEC3C, APOBR, APOC1, APOE, APOL3, APOM, APPL2, AQP12A, AQP8, ARAP3, AREG, AREL1, ARF6, ARFGEF3, ARHGAP19, ARHGAP32, ARHGAP4, ARHGAP5, ARHGDIB, ARHGEF10L, ARHGEF37, ARHGEF4, ARHGEF40, ARID3A, ARID4A, ARL1, ARL3, ARMC8, ARMC9, ARMCX3, ARMCX6, ARRDC3, ART3, ASAP3, ASB9, ASCC1, ASF1A, ASF1B, ASGR1, ASIC1, ASIC2, ASNS, ASPA, ASPG, ASPH, ASPHD1, ASPM, ASTE1, ATAD2, ATAD5, ATAT1, ATF2, ATF3, ATF6B, ATG13, ATG2B, ATG9A, ATL1, ATM, ATOH8, ATP1B1, ATP2A2, ATP2A3, ATP2B4, ATP6V1F, ATPSCKMT, ATRIP, ATXN3, ATXN7L1, ATXN8, AUNIP, AURKB, AXIN2, AZGP1, B3GALNT2, B3GALT2, B3GALT4, B3GAT3, B3GNT9, B4GAT1, B9D1, BACE2, BAG2, BAG6, BAHCC1, BAIAP2, BAIAP2L2, BAK1, BAMBI, BANF1, BAZ1A, BAZ2A, BAZ2B, BBIP1, BBS5, BCAS4, BCDIN3D, BCL2, BCL2L15, BCO1, BDH2, BEGAIN, BEX2, BEX3, BICRAL, BIRC5, BLM, BLNK, BLTP3A, BMF, BMP2, BMP4, BNIP3L, BNIP5, BORCS8, BPHL, BRCA1, BRCA2, BRD2, BRD3OS, BRPF3, BST1, BST2, BTBD7, BTBD9, BTN2A1, BTNL9, BUB1, BUB1B, BYSL, C10orf95, C12orf60, C16orf95, C17orf67, C19orf25, C1QTNF1, C1RL, C21orf58, C3, C3orf18, C3orf52, C4B, C4BPA, C4BPB, C4orf46, C5, C5orf58, C6orf132, C6orf136, C6orf47, C6orf62, C6orf89, C8G, C8orf33, C8orf89, C9orf40, CAB39, CAB39L, CABIN1, CALCA, CALCOCO1, CAMK2D, CAMK2N2, CAMKK2, CAPN12, CAPN13, CAPN3, CAPN8, CARD16, CARD9, CARMIL1, CASP1, CASP10, CASP4, CAST, CASZ1, CATSPERQ, CATSPERZ, CAVIN1, CBR4, CBX6, CBX8, CC2D2A, CCAR2, CCDC106, CCDC124, CCDC136, CCDC146, CCDC18, CCDC183, CCDC28B, CCDC34, CCDC71L, CCDC74B, CCDC80, CCDC85B, CCDC88B, CCDC88C, CCL14, CCL2, CCL20, CCL28, CCL5, CCN1, CCNA2, CCNB1, CCNB2, CCND3, CCNE1, CCNE2, CCNK, CCNL1, CCNL2, CCNT2, CCR10, CCRL2, CCSER2, CCT5, CCT6B, CD164, CD200, CD24, CD2BP2, CD320, CD55, CD8B, CDC20, CDC25A, CDC25C, CDC42BPB, CDC42BPG, CDC45, CDC50A, CDC5L, CDC7, CDCA2, CDCA3, CDCA5, CDCA8, CDHR2, CDHR5, CDIN1, CDK1, CDK18, CDK19, CDK5, CDK5R1, CDKL3, CDKN1A, CDKN1C, CDKN2A, CDKN2D, CDKN3, CDPF1, CDR2L, CDT1, CDYL, CEACAM1, CEACAM3, CEACAM5, CEACAM7, CECR2, CEL, CELA3B, CELF3, CELSR1, CEMIP, CEMIP2, CENPA, CENPE, CENPH, CENPK, CENPM, CENPN, CENPP, CENPU, CEP120, CEP170B, CEP19, CEP41, CEP55, CERCAM, CERS4, CES1, CFAP119, CFAP263, CFAP276, CFAP418, CFB, CFI, CFLAR, CFP, CGNL1, CGREF1, CHAC2, CHAF1A, CHAF1B, CHCHD6, CHEK1, CHFR, CHLSN, CHML, CHRM3, CHRNA5, CHRNA7, CHRNB1, CIB2, CILK1, CIMIP2A, CIPC, CIRBP, CKB, CKLF, CKS2, CLDN14, CLDN2, CLEC11A, CLEC18B, CLGN, CLIC1, CLIC4, CLIC5, CLMN, CLN8, CLPB, CLPP, CMPK1, CMPK2, CMSS1, CMTM7, CMTR1, CNFN, CNNM4, CNP, CNPY3, CNTRL, COL10A1, COL17A1, COL18A1, COL1A1, COL1A2, COL27A1, COL5A2, COL9A2, COL9A3, COMP, COQ10A, COTL1, COXFA4L3, CPA2, CPAMD8, CPAP, CPE, CPLANE1, CPN1, CPNE5, CPT1A, CPTP, CPXM1, CRIPTO, CRLF1, CRTC1, CRYAB, CRYZ, CS, CSKMT, CSNK2B, CSTA, CSTPP1, CTDSP2, CTNNAL1, CTNNB1, CTSA, CTSC, CTSS, CTTNBP2, CTTNBP2NL, CTU1, CUEDC2, CUL7, CUL9, CXADR, CXCR2, CYB5D2, CYB5R2, CYBRD1, CYFIP2, CYP2U1, CYP3A5, CYP3A7, CYP4X1, CYSRT1, CYSTM1, DAAM1, DACH1, DACT1, DACT3, DAPL1, DAPP1, DAXX, DCAF11, DCAF5, DCN, DCXR, DDAH2, DDIAS, DDN, DDR1, DDX24, DDX3Y, DDX43, DDX52, DEF8, DEFA6, DENND1B, DENND1C, DENND3, DET1, DGAT1, DGUOK, DHCR7, DHFR, DHRS12, DHRS13, DHRS2, DHRS7, DHRSX, DHX16, DIAPH3, DICER1, DIPK1B, DIXDC1, DKK4, DLG3, DLGAP3, DLX4, DMBT1, DMD, DMKN, DMPK, DMRTA2, DNA2, DNAAF19, DNAH12, DNAH6, DNAJB5, DNAJC1, DNAJC27, DNM3, DNMT1, DNPH1, DOCK11, DOK7, DONSON, DOP1A, DPEP1, DPP4, DPYSL2, DQX1, DRC12, DRD2, DSC2, DSCC1, DSN1, DSP, DST, DTD1, DTL, DTNBP1, DTYMK, DUOX2, DUOXA2, DUSP14, DUT, DYNC2I2, DYNLT2B, DYRK4, E2F1, E2F3, E2F7, EBF1, ECE2, ECHDC1, ECHDC2, ECI2, ECT2, EEA1, EEF2KMT, EEIG2, EEPD1, EFNA1, EFNA3, EFR3B, EGF, EGFL7, EGFL8, EGFR, EGLN3, EHMT2, EIF2B3, EIF4B, EIF4E2, EIF4EBP1, EIF4G3, ELAC1, ELOA, ELOB, ELOVL6, ELOVL7, ELP4, ELP5, EME1, EML3, ENHO, ENKD1, ENPP4, ENSA, ENTPD5, ENTPD8, ENTREP2, ENTREP3, EPAS1, EPB41L3, EPB41L4A, EPHB1, EPHB4, EPHX4, EPPK1, EPS15, ERBB3, ERCC6L, ERCC8, EREG, ERI2, ERN2, ERO1A, ERP27, ESCO2, ESRP1, ESRP2, ETAA1, ETHE1, ETV2, ETV4, ETV6, EXD3, EXO1, EXOC2, EXOC3L4, EXOC5, EXOC7, EXOSC2, F12, F13A1, F2, F8, FABP1, FADS1, FADS2, FADS3, FAM110C, FAM111B, FAM114A2, FAM135A, FAM13A, FAM161A, FAM168B, FAM174B, FAM184A, FAM20C, FAM216A, FAM221A, FAM221B, FAM241A, FAM3B, FAM3D, FAM86B2, FANCA, FANCC, FANCD2, FANCE, FANCG, FANCI, FANK1, FAS, FBLIM1, FBLN7, FBRSL1, FBXL14, FBXO32, FBXO4, FBXO9, FBXW12, FBXW8, FBXW9, FCGBP, FCGR2C, FDXR, FEN1, FGD3, FGD6, FGFR3, FHIP2A, FHL1, FHL2, FIGNL1, FILIP1L, FJX1, FKBP11, FKBP1A, FKBP7, FKBPL, FLCN, FLYWCH1, FMNL2, FMNL3, FMOD, FNBP1, FNBP1L, FNDC11, FOSL2, FOXA1, FOXA3, FOXJ1, FOXM1, FOXO3, FOXP1, FOXP4, FOXQ1, FRMD4A, FRYL, FSTL3, FTCDNL1, FTHL17, FUBP1, FUT1, FUZ, FXYD1, FXYD3, FZD3, FZD5, FZD8, G0S2, GABARAPL1, GABRA2, GABRG2, GADD45B, GADD45GIP1, GAL, GALK2, GALM, GART, GAS2, GASK1B, GATD1, GBP2, GBP3, GCFC2, GCH1, GCHFR, GCLC, GDF11, GEM, GEMIN6, GEN1, GET1, GFOD1, GFPT1, GGACT, GHDC, GHR, GINS1, GINS2, GINS4, GIT2, GJB2, GLA, GLB1L2, GLIPR2, GLIS2, GLO1, GLOD5, GLRA2, GLS, GLS2, GMDS, GMFB, GMIP, GNA15, GNAI1, GNAZ, GNB1L, GNG12, GNL3L, GNPDA1, GOLGA3, GOLGA7B, GPA33, GPAT2, GPATCH2, GPC1, GPC3, GPD2, GPER1, GPM6B, GPR135, GPR153, GPR15LG, GPR161, GPR180, GPR19, GPR35, GPR37L1, GPR39, GPRC5C, GPT, GPT2, GPX3, GRHL1, GRHL3, GRID2IP, GRIN2C, GRIN2D, GRIN3A, GRPR, GSAP, GSKIP, GSN, GSTT2B, GTF3A, GTF3C5, GTF3C6, GTPBP2, GTPBP3, GTSE1, GULP1, GXYLT2, GYG2, H1-3, H1-4, H1-5, H2AC12, H2AC13, H2AC14, H2AC15, H2AC16, H2AC17, H2AC20, H2AC6, H2AJ, H2AZ1, H2BC12, H2BC14, H2BC21, H3C10, H3C15, H3C2, H4C13, H4C15, H4C2, H4C3, H4C4, H4C8, H4C9, HABP4, HADHA, HAGHL, HAS2, HAS3, HAUS1, HAUS3, HAUS7, HAVCR1, HBS1L, HCAR1, HCAR3, HCFC2, HCST, HDAC10, HDAC11, HDDC2, HDGF, HEATR5A, HEBP2, HECA, HECTD1, HELLS, HELQ, HEPH, HERC2, HES2, HES4, HES6, HEXIM2, HEY1, HHIPL1, HHLA2, HIKESHI, HINT2, HIP1, HIP1R, HIRIP3, HK2, HLA-DRA, HLA-DRB5, HMBS, HMGB2, HMGCS2, HMMR, HMOX1, HMX2, HNF1A, HNF4G, HNMT, HNRNPA0, HNRNPA1, HOMER1, HOXA10, HOXA11, HOXA13, HOXA2, HOXA3, HOXA4, HOXA5, HOXA6, HOXA7, HOXA9, HOXB5, HOXB9, HOXC4, HOXC6, HOXC8, HOXD13, HP, HPDL, HPGD, HS2ST1, HSD11B1L, HSD17B7, HSP90AB1, HSPA12A, HSPA13, HSPA1B, HSPB1, HTATIP2, HTR3A, HTR4, HYAL3, HYCC2, IDS, IER3, IFI27, IFI44, IFI44L, IFI6, IFIT1, IFIT3, IFITM2, IFNGR1, IFT46, IFT80, IFTAP, IGFALS, IGFBP2, IGFBP7, IGFLR1, IGFN1, IGSF22, IGSF9, IL20RA, IL23A, IL3RA, IL6R, IL7, ILRUN, IMPA1, IMPDH2, INAVA, INF2, INO80D, INO80E, INPP5F, INSIG1, INTS6L, IP6K2, IQCE, IRF2BP2, IRF8, IRF9, IRS1, ISCU, ISG15, ISY1-RAB43, ITGA1, ITGB2, ITGB6, ITGBL1, ITM2C, ITPKA, ITPKB, ITPR1, ITPR2, ITPR3, ITPRID2, JAG2, JAK3, JAML, KANK1, KATNAL1, KAZALD1, KBTBD6, KCNA2, KCNAB2, KCNE5, KCNG1, KCNH2, KCNK5, KCNMB4, KCNT1, KCTD10, KCTD14, KDM3A, KDM4C, KDM5B, KDM5D, KDSR, KIAA0513, KIAA0586, KIDINS220, KIF11, KIF12, KIF14, KIF15, KIF16B, KIF18A, KIF1B, KIF20A, KIF20B, KIF23, KIF24, KIF2C, KIF4A, KITLG, KLC1, KLC4, KLF12, KLF5, KLHDC3, KLHDC7B, KLHL29, KLHL35, KLHL41, KLK6, KMT5B, KNG1, KREMEN2, KRT23, KRTAP19-8, KYAT1, L2HGDH, LAMB2, LAMC2, LAT2, LATS2, LBH, LCE1E, LCE3B, LCMT2, LDHD, LDLR, LDLRAP1, LEAP2, LEF1, LEFTY1, LEKR1, LEMD2, LEPROT, LGALS2, LGALS3, LGALS7, LGI4, LHFPL7, LHPP, LHX6, LIG1, LILRA1, LIN7A, LIPE, LIPH, LMNTD2, LMO1, LOC102723564, LOC730098, LOXL3, LPAR1, LPAR2, LPCAT2, LRFN3, LRG1, LRIG1, LRIG3, LRMDA, LRP1, LRP10, LRP11, LRRC19, LRRC2, LRRC20, LRRC31, LRRC36, LRRC41, LRRC66, LRRCC1, LRRFIP2, LRTOMT, LRWD1, LSM2, LSM4, LTB, LTF, LUC7L3, LY6G6D, LYN, LYPD8, LYRM4, MACIR, MAD2L1, MAD2L1BP, MAFB, MAGED2, MAGI2, MAGOHB, MALL, MAMSTR, MAN1C1, MANEAL, MAP3K5, MAP3K6, MAP3K9, MAP4K4, MAP6, MAP7, MAP7D1, MAP9, MAPK1, MAPK13, MAPK14, MAPK1IP1L, MASTL, MATN2, MB, MBIP, MBOAT1, MCAT, MCM10, MCM2, MCM3, MCM4, MCM5, MCM6, MCM8, MCOLN2, MCUB, MDFI, MDK, MDM2, MDM4, MED13L, MED18, MED20, MED23, MEGF11, MELK, MELTF, MEP1A, MET, METTL25, MFAP2, MFAP3L, MGAT3, MGAT4A, MGST1, MIA3, MICAL1, MICOS13, MID1, MID1IP1, MIF4GD, MKI67, MLKL, MLPH, MLXIP, MMD, MME, MMP11, MMP14, MMP15, MMP24, MMP7, MMRN2, MND1, MNMIP1, MNS1, MOB3B, MORC4, MPG, MPO, MPZL2, MR1, MRC2, MRGBP, MRM1, MROH7, MRPL14, MRPL40, MRPL52, MRPL58, MRPS10, MRPS12, MRPS17, MRPS18A, MRPS18B, MRPS9, MSH5, MSI2, MSMO1, MSMP, MSRB2, MT-ND1, MTA3, MTCH1, MTMR10, MTMR11, MTRF1L, MUC1, MUC12, MUC20, MX1, MX2, MXD1, MXI1, MXRA7, MYBBP1A, MYBL2, MYCN, MYH10, MYH7B, MYLIP, MYLK, MYO10, MYO15B, MYO19, MYO1A, MYO1B, MYO1F, MYO7B, N4BP2L1, NALF2, NAMPT, NANOS1, NAPRT, NBPF12, NCALD, NCAPD3, NCAPG, NCAPG2, NCDN, NCF4, NCK2, NCOA1, NCOA7, NCS1, NDC80, NDNF, NDP, NDRG1, NDRG3, NDRG4, NDST2, NDUFA10, NECTIN1, NECTIN4, NEDD4, NEDD9, NEK2, NELFE, NEMF, NEO1, NEU1, NEU4, NEXN, NFE2L3, NFKBIA, NFKBIB, NFKBIE, NFKBIL1, NFYA, NGEF, NGFR, NHERF4, NID2, NKD1, NKX3-1, NLGN2, NMNAT3, NMU, NODAL, NOL4L, NOL6, NOS3, NOVA1, NOX1, NOXA1, NPDC1, NPLOC4, NPRL2, NQO1, NR1I2, NR2C2AP, NR3C1, NR5A2, NRARP, NRP1, NRXN2, NSD2, NSD3, NSUN7, NT5DC2, NT5M, NTHL1, NTN4, NTNG2, NTRK2, NUAK1, NUAK2, NUDCD3, NUDT1, NUDT18, NUDT3, NUDT6, NUPR1, NUPR2, NUSAP1, NXPE1, NXPE2, NXPE4, NXPH3, OAF, OAS1, OAS2, OBSCN, OCA2, ODAD4, ODAM, ODF2, OGDHL, OGFRL1, OIP5, OLFM4, OLFML3, OR10G2, OR5L2, ORC6, ORM1, ORM2, OSBPL10, OSBPL3, OTOP2, OTULINL, OXCT1, OXGR1, OXR1, P2RX4, P2RX5, P3H1, PACSIN1, PADI2, PAFAH1B3, PAG1, PAGR1, PAH, PAM16, PANX2, PAPLN, PAPOLA, PAQR3, PAQR4, PARD6A, PARM1, PARPBP, PARVB, PARVG, PAX6, PAX8, PAX9, PAXX, PBK, PBLD, PBX2, PBX3, PBX4, PCDH19, PCDHB10, PCDHB9, PCK2, PCLAF, PCNA, PCNX2, PCP4, PCSK5, PCSK9, PCYOX1L, PDCD4, PDE11A, PDE3A, PDE4D, PDE5A, PDE6A, PDE8A, PDE9A, PDGFRA, PDK1, PDLIM7, PDSS2, PDZD8, PDZK1, PDZK1IP1, PDZRN3, PEBP4, PELI3, PER2, PEX11G, PEX12, PFKP, PFN1, PGAP1, PGAP2, PGAP6, PGBD5, PGC, PGCKA1, PGM1, PHACTR2, PHETA1, PHF19, PHF21B, PHGDH, PHIP, PHLDA1, PHLDA2, PHTF2, PID1, PIERCE1, PIF1, PIGR, PIGV, PIGZ, PIM1, PIM2, PIMREG, PINK1, PIP4K2B, PIP4P2, PITPNM2, PITPNM3, PJVK, PKLR, PKMYT1, PKN2, PKP2, PLA2G12A, PLA2G4C, PLA2G7, PLA2R1, PLAAT2, PLAC1, PLAC8, PLAGL1, PLAU, PLBD1, PLCB4, PLCE1, PLCXD1, PLD1, PLEKHA4, PLEKHA5, PLEKHA6, PLEKHB1, PLEKHG2, PLEKHG4, PLEKHG5, PLEKHG6, PLEKHG7, PLEKHH1, PLEKHM3, PLEKHN1, PLEKHS1, PLIN4, PLIN5, PLK1, PLK4, PLOD2, PLPP4, PLS3, PLSCR4, PLTP, PLXDC2, PLXND1, PMAIP1, PMEPA1, PMP22, PNISR, PNKD, PNN, PNPLA4, PNPLA5, PNRC1, POC1A, PODXL, POLA2, POLD3, POLH, POLM, POLQ, POLR1C, POLR1G, POLR3G, POLR3H, POLR3K, POP1, POU2AF2, POU2AF3, PPARD, PPARGC1A, PPAT, PPBP, PPIH, PPM1A, PPM1B, PPM1K, PPM1N, PPP1CB, PPP1R11, PPP1R13B, PPP1R14C, PPP1R3F, PPP1R3G, PPP2R5D, PPP2R5E, PPP3CA, PPP4R3A, PPP4R3B, PPP4R4, PRAF2, PRC1, PRDM1, PRDM12, PRDM2, PRELID3A, PREX1, PRICKLE2, PRIM1, PRIMPOL, PRKAB1, PRKACB, PRKCA, PRKCE, PRKD2, PRKD3, PRLR, PRMT5, PRMT7, PROC, PROCA1, PROCR, PROM2, PRP4K, PRPF40A, PRPS1, PRR11, PRR5L, PRR7, PRRC2A, PRRG4, PRRT3, PRSS1, PRSS16, PRTFDC1, PSAT1, PSEN1, PSIP1, PSMA1, PSMB8, PSMC3IP, PSMG1, PSORS1C1, PSTPIP2, PTP4A3, PTPN18, PTPN21, PTPRD, PTPRH, PTPRK, PTPRR, PTPRU, PTRH1, PTTG1, PTTG2, PWWP3B, PXDC1, PXMP4, PYCARD, PYCR1, PYDC1, QNG1, QPCT, QRSL1, QTGAL, RAB15, RAB32, RAB36, RAB37, RAB3IL1, RAB40B, RABAC1, RAD51, RAD51AP1, RAD51C, RAD51D, RAD54B, RAD54L, RALGAPA1, RALGPS2, RAMP1, RANBP1, RANBP9, RAPH1, RARRES1, RARRES2, RARS2, RASA3, RASA4, RASD2, RASGEF1B, RASGRF1, RASL10B, RASL11B, RBBP8, RBBP9, RBL1, RBM12, RBM24, RBM33, RBM47, RBM7, RBP2, RCAN2, RCC1, RCL1, RCN1, RCOR1, RCOR2, RCOR3, RDM1, REC8, RECQL4, RECQL5, REEP1, REG1A, REG1B, RELCH, RELL2, RELT, REPS2, RETREG2, REX1BD, RFC3, RFC4, RFESD, RFLNA, RFT1, RFWD3, RGCC, RGL1, RGL2, RGMA, RGN, RGR, RGS10, RGS16, RGS9BP, RHBDL2, RHEBL1, RHEX, RHOBTB2, RHOJ, RIBC2, RIIAD1, RILP, RIMKLA, RIMS3, RIN1, RIN3, RING1, RIOK1, RIPK1, RIPK3, RIT1, RITA1, RLN2, RMDN2, RMI2, RNASE1, RNASE4, RNASEH2A, RNASEH2C, RNASEL, RNF11, RNF112, RNF125, RNF182, RNF183, RNF186, RNF217, RNF32, RNF5, RNFT2, RNPC3, ROM1, RORC, RPA2, RPA3, RPAIN, RPL22, RPL22L1, RPL7L1, RPS10, RPS18, RPS4X, RPS6KA5, RRAGD, RRM1, RRM2, RRP36, RRP9, RSAD2, RSL1D1, RSPH1, RSPH14, RTN3, RUMY1, RUMY4, RUNX1, RUNX1T1, RUVBL1, RWDD2B, RXRB, S100A13, S100A14, S100A16, S100A2, S100A3, S100P, S100PBP, S1PR2, S1PR4, SAAL1, SAC3D1, SACK1D, SACK1E, SACS, SAMD13, SAPCD1, SAPCD2, SATB1, SAXO6, SBSPON, SC5D, SCAF11, SCAMP5, SCD, SCG5, SCLY, SCNN1D, SCRN2, SCUBE2, SCX, SCYL2, SDCBP2, SDF2L1, SDHA, SDHAF3, SEC14L1, SEC14L2, SEC14L4, SEC22C, SEC63, SECTM1, SEL1L, SELENBP1, SELENOM, SELENOP, SEMA3A, SEMA6A, SENP6, SERAC1, SERINC2, SERPINA10, SERPINA7, SERPINF1, SESN1, SESTD1, SETD1B, SFN, SFXN2, SFXN3, SGK2, SGO1, SH3BGR, SH3BGRL2, SH3BP1, SH3GLB1, SH3YL1, SHC3, SHCBP1, SHISA6, SHLD1, SHMT1, SHPK, SHQ1, SIDT1, SIGIRR, SIPA1L1, SIPA1L2, SIRPA, SKA1, SKA3, SKAP2, SKIC2, SLBP, SLC11A2, SLC12A4, SLC13A3, SLC15A1, SLC15A4, SLC16A11, SLC17A5, SLC18B1, SLC22A23, SLC22A3, SLC23A1, SLC25A15, SLC25A19, SLC25A27, SLC25A29, SLC25A34, SLC25A35, SLC26A2, SLC26A3, SLC26A5, SLC27A5, SLC2A6, SLC30A2, SLC34A3, SLC35A3, SLC35B2, SLC35B4, SLC35C1, SLC35D4, SLC38A11, SLC38A5, SLC39A10, SLC39A4, SLC39A5, SLC39A7, SLC39A8, SLC3A1, SLC40A1, SLC43A1, SLC44A1, SLC44A2, SLC44A4, SLC45A3, SLC46A3, SLC4A8, SLC51A, SLC51B, SLC5A9, SLC68A1, SLC6A12, SLC6A6, SLC6A7, SLC6A8, SLC6A9, SLC71A2, SLC7A5, SLC7A6, SLC8B1, SLC9A1, SLC9A2, SLC9A7, SLC9D1, SLCO2B1, SLIT3, SLPI, SMAD9, SMAP1, SMARCD3, SMC1A, SMC2, SMC4, SMCO4, SMIM24, SMIM3, SMIM30, SMOC2, SMPD3, SMPDL3A, SMPDL3B, SNAI1, SNAPC2, SNCB, SNORC, SNRNP35, SNRNP40, SNRNP48, SNRPC, SNX32, SNX9, SOAT1, SOCS3, SOD2, SORBS1, SORBS2, SOS2, SOSTDC1, SOX4, SOX8, SP100, SP4, SPAG5, SPATA21, SPATA2L, SPATS2L, SPC24, SPC25, SPECC1, SPEF2, SPMIP6, SPNS3, SPOPL, SPOUT1, SPPL3, SPRING1, SPRYD7, SPTLC3, SQLE, SQOR, SRC, SRF, SRGAP2, SRGAP2B, SRPK1, SRPK3, SRRD, SRSF11, SS18L2, SSC4D, SSR1, ST3GAL2, ST6GAL1, ST6GAL2, ST6GALNAC1, ST6GALNAC3, ST7, STAB1, STARD4, STAT6, STC2, STK36, STK38, STOML1, STX2, STX6, STYK1, STYX, SULT1A2, SULT1A4, SULT1B1, SULT4A1, SURF2, SUSD2, SUSD3, SUSD6, SUV39H1, SVOPL, SYK, SYN3, SYNE2, SYNM, SYT13, SYT8, SYTL2, TACC3, TAF11, TAF12, TAF8, TAGLN, TANGO6, TAOK3, TAP1, TAP2, TAPBP, TAPBPL, TARDBP, TAS1R3, TAS2R30, TAS2R31, TAS2R43, TBC1D16, TBC1D2, TBC1D22B, TBC1D3B, TBC1D8, TBC1D9, TBCC, TBX10, TBX15, TC2N, TCEA3, TCEAL5, TCEAL6, TCEAL8, TCF15, TCF4, TCN2, TCOF1, TCP11L2, TCTA, TDG, TDP2, TEAD1, TEAD3, TEDC2, TENT5A, TENT5C, TEP1, TERF2, TESC, TESMIN, TET2, TEX30, TFDP1, TFF1, TFF3, TGFBI, TGM2, TH, THAP10, THAP12, THBS3, THNSL2, THOC3, THRA, TIAM2, TICRR, TIGD1, TIMM17B, TIMP1, TIMP4, TINAG, TINAGL1, TIPIN, TJAP1, TK1, TKFC, TLCD2, TLE1, TLE2, TLE4, TLR4, TM4SF5, TMBIM6, TMC5, TMC6, TMCC3, TMED6, TMEM107, TMEM109, TMEM150C, TMEM158, TMEM160, TMEM17, TMEM18, TMEM200A, TMEM201, TMEM236, TMEM238L, TMEM242, TMEM243, TMEM25, TMEM253, TMEM63C, TMEM65, TMEM80, TMEM9, TMEM97, TMLHE, TMPRSS3, TMPRSS7, TMSB15B, TMT1A, TMX4, TNF, TNFAIP2, TNFRSF10D, TNFRSF25, TNFRSF6B, TNFSF10, TNFSF9, TNMD, TNS1, TNS4, TOMM20, TOMM6, TP53BP1, TP53INP1, TP53TG3, TPP1, TPPP3, TPST2, TPX2, TRAF1, TRAF3, TRAF3IP2, TRAIP, TRAK1, TREH, TREX1, TRIM10, TRIM11, TRIM27, TRIM31, TRIM38, TRIM39, TRIM66, TRIP12, TRIP13, TRMT112, TRMT13, TRPM2, TSC22D1, TSC22D3, TSPAN1, TSPAN13, TSPAN5, TSPYL1, TTBK1, TTC22, TTC39A, TTC39B, TTC7A, TTLL1, TTLL12, TUBA4A, TUBAL3, TUBB, TUBB6, TUG1, TULP4, TXNDC17, TXNRD1, TYMS, TYRO3, TYSND1, UBD, UBE2C, UBE2Q2, UBE2S, UBR2, UBXN11, UBXN4, UCP3, UFSP1, UGGT1, UGT1A6, UGT1A8, UGT2A3, UGT2B10, UGT2B11, UGT2B15, UHRF1, ULK1, ULK2, UNC5B, UQCC2, UQCC3, UQCC5, UQCRB, USP31, USP9Y, UTRN, UTY, VARS1, VASN, VAX2, VCY, VEGFA, VEZT, VGF, VKORC1, VLDLR, VMA21, VOPP1, VPS13A, VPS37B, VPS37D, VPS52, VSTM2L, VTI1B, WASHC3, WDFY1, WDR20, WDR26, WDR4, WDR46, WDR54, WDR62, WFDC9, WFS1, WHR1, WIPF3, WNT11, WNT5B, WNT6, WSB2, WTAP, XAF1, XDH, XK, XPNPEP2, XPO5, XRCC3, XTBD1, YIF1B, YIPF3, ZBP1, ZBTB10, ZBTB22, ZBTB47, ZBTB7B, ZBTB9, ZC3H12C, ZC3H14, ZC3HAV1, ZDHHC11, ZDHHC14, ZDHHC17, ZDHHC3, ZDHHC7, ZEB2, ZFAND3, ZFHX3, ZFP36L1, ZFTRAF1, ZFYVE1, ZFYVE19, ZFYVE26, ZFYVE28, ZG16, ZIC4, ZKSCAN5, ZMAT5, ZMYM2, ZMYND8, ZNF117, ZNF165, ZNF174, ZNF185, ZNF215, ZNF217, ZNF219, ZNF239, ZNF251, ZNF254, ZNF26, ZNF266, ZNF292, ZNF302, ZNF316, ZNF318, ZNF322, ZNF345, ZNF350, ZNF462, ZNF503, ZNF511, ZNF513, ZNF543, ZNF544, ZNF575, ZNF577, ZNF580, ZNF593, ZNF605, ZNF610, ZNF613, ZNF615, ZNF618, ZNF649, ZNF76, ZNF774, ZNF778, ZNF81, ZNF814, ZNF830, ZNF84, ZNF880, ZNHIT2, ZNRF3, ZSCAN16, ZSCAN31, ZWILCH, ZWINT, ZXDB, ZYX
Column: 13073_2021_926_MOESM3_ESM.xlsx-BoC60-Unnamed_21

Paper: PMC8283888 (part 2 of 14)
